Paper: PMC13510105
Gene lists read by software from the paper's tables and supplementary files (Rummagene). Names were converted to human gene symbols, whatever the organism studied; row order is not kept.

Column: v1.xml-Table_1-Complement_Target
Genes (10): VSIG4, CD46, C1R, MBL2, C2, CSMD1, CD59, CFHR5, C3, C5
